Paper: PMC13754600 (part 1 of 10)
Gene lists read by software from the paper's tables and supplementary files (Rummagene). Names were converted to human gene symbols, whatever the organism studied; row order is not kept.

Column: 43587_2026_1247_MOESM1_ESM.pdf-1-Table
Genes (5): MMP11 CD82 DENND2B SDCBP CRYBG1

Column: 43587_2026_1247_MOESM4_ESM.xlsx-EC_markers_preprocessing_annot-Unnamed_3
Genes (120): CD8A PROX1 GJA5 EFNB2 CEACAM1 CD300LG LXN CLEC14A SOX17 HEY1 DOCK8 C1QA OIT3 PAMR1 COL15A1 VCAM1 CA4 PALMD VEGFC PLAT CDH5 ADAMTS6 MFSD2A SPARCL1 MECOM NPR3 ACKR1 ANGPT2 PLVAP SLC14A1 ZNF385D ACTA2 FLT1 FOS PAPLN GJA4 SPRY1 DCN RSPO3 SERPINE2 MMRN1 ESM1 SMOC1 RAPGEF4 HECW2 CXCL12 SELP ITGA8 JCHAIN INSR CCL2 RGCC LYVE1 TAGLN PTPRC LUM NRG3 SOST SLC2A1 MYH7 RGS5 FCN3 KDR APBB1IP CX3CL1 HPGD HDAC9 NR2F2 MYL2 EMCN CCL21 EPCAM KCNQ3 EDNRB CD3E GRB10 CLEC4G INHBA TM4SF1 MS4A2 HBB APLN MRC1 CDH1 SLCO2A1 EHD3 HBA1 PGF DNASE1L3 PDPN GLUL STAB1 CLEC4M VWF DKK2 MS4A1 CD163 IL6 PECAM1 PDGFRB CCDC3 DLL4 SEMA3G AQP1 NOSTRIN CLDN5 MGP CD68 COL1A1 BTNL9 SLC24A2 ICAM1 PITPNC1 FBLN2 FBLN5 WNT2 ATF3 SELE ST18 CD36

Column: 43587_2026_1247_MOESM4_ESM.xlsx-Markers_per_vascbed_all_tissues-Unnamed_9
Genes (1438): MLLT10 SLC25A3 ARGLU1 PCBP2 C12orf57 EEA1 PKP4 ARID2 ATP1A1 STK3 RBM3 LONP2 COX7A2 MYL12B KIF13A CTBP2 RAB27A RBFOX2 BBX NACA VPS13B RHOB UACA ATF6 LPAR6 EIF3E RAB10 NASP PIP4K2A LMO2 RHOA CDKN1A GAPDH PDE2A NCOA7 CYTH1 ITM2A GIMAP8 PPARG PDE7B SPNS2 CSPP1 ADAMTS5 DNAJB1 TM4SF1 NFKBIA IKBKB MAP3K8 JUND CCDC68 PTPN12 SAP18 FAR1 GALNT1 TEK DOCK1 PDCD4 FER CCND3 STC1 HDAC8 MGST2 CMIP FADS3 VAPA CX3CL1 PALMD BABAM2 BCR ENPP2 NUCLEOLIN DNAJA1 PLCG2 PAPSS2 TMEM131 CELF2 LTBP4 KMT2C HNRNPAB AFF1 AKAP12 PLOD2 PRMT2 UBE2B SLC3A2 XPR1 C2CD4B HDGFL3 NFIC SAMD12 RAPH1 PTMA KDM4C BIRC6 PPA1 GIGYF2 FGF2 ZNF706 TIE1 OLFM1 HSPA1A RFX3 CRIP2 RBM8A ATF4 CCSER1 PLAT DSTN ZFAND3 EEF1B2 RNF111 EMP2 PARVA EIF3D EID1 FOXO3 TUBA1B RABAC1 HNRNPA2B1 CCSER2 LY6E ALDH1A2 EIF3I MARK3 IFI6 GIMAP4 ATP8B1 CHD6 FHL1 APBB2 KIAA1217 SH3D19 ADAR SNX9 KANK3 YBX3 RDX ADGRF5 SSH2 BRWD1 ZDHHC14 IL4R EMP1 WNK1 WWOX ACTN1 LRCH1 PCDH19 IFI44 ITGA5 RASA2 JAG1 SSBP3 EIF3L TSC22D1 ETS1 AGTPBP1 CLIC5 ASAP2 PPP1R10 NF1 RAB11FIP1 ARIH1 ZSWIM6 SORBS2 YWHAE PIM3 ANKS1A NUAK1 CD300LG TTC28 FCHSD2 PRKG1 HEY1 LRP6 THADA TBX1 ITCH IL32 LGALS1 PRSS23 KCTD12 PPIC PRDM16 PREX2 EDN1 GRB10 USP13 ST6GALNAC3 MYL6 RIMKLB ARAP3 SPARCL1 IMMP2L ASCC3 SH3RF3 SPEN FMO2 GATA2 PCMTD1 TM6SF1 PPP2R2A COG5 ARHGEF12 CARD8 PHIP COX17 SLC22A23 PARD6G HNRNPA3 EPS15 GFOD1 SETBP1 NRG3 RAMP3 DENND4A JUN FNIP2 ZNF385D DOCK9 ABI1 CST3 BTBD7 ATP13A3 SLC25A13 ARHGEF28 METAP2 SSH1 MACF1 NPTN RAPGEF3 EIF3J PFDN5 NBEAL1 RTN4 USP47 NDRG1 EPB41L4A FLNA TMSB10 ZNF280D COL8A1 SCAF8 SLFN5 GSPT1 TNFRSF1A ADAMTS1 RAP1A MRPL33 LUC7L3 FZD4 WTAP GLS CHMP3 NSA2 CLASP2 TAPBP TOMM20 CUX1 EIF3K MTUS1 SYN3 BTF3 FXYD5 TPD52L1 SSUH2 LAMC1 PTPRK TPM3 DENND3 COX7C HMGB1 UVRAG DUSP1 RBP7 TANC1 PIEZO1 VWF ZNF638 KDM6B DDX3X MAPK14 ADAM17 MMP28 FBXW7 OST4 YBX1 CAPN2 ARL15 SLC12A2 ADAMTS4 ELOVL7 ANKRD28 SRGN CBLB MEF2A NFE2L1 CD74 RRBP1 FOXN3 TMEM59 ACACB SH3BP5 CHCHD3 LAMA2 RASAL2 ADIPOR2 FOXP2 SH3PXD2B PARP14 DPYSL3 RYBP CXCL12 ABR HLA-DRA DNAJB11 FRMD4A PIBF1 EIF3F TINAGL1 HIVEP2 IGFBP4 KIAA1671 NEK7 CLEC14A BAZ2B PCDH1 EFNA5 TPI1 VMP1 STMN1 LPCAT2 UBE2E2 LIPE AKAP1 DLG2 TMTC2 KLF6 VGLL4 TACC1 EIF4G2 SHC1 RACK1 TFF3 NEDD4 LPP FRYL SLC2A3 FOSB ACKR1 TMTC1 ELOC SERINC1 CAVIN2 UBXN1 BTBD9 UQCRH GNG12 STON2 FABP5 KLF12 OS9 LRRC8A COMMD10 GLUL DDX5 ZMYM4 PLEKHG1 MSI2 FOXC1 JMJD1C OSBPL1A ADGRL4 RUNX1T1 ITPR1 NUCB1 PICALM ECSCR PEBP1 CTNND1 TSPAN2 FIS1 TGFBR3 PDK4 APOLD1 CD46 NDUFB1 HNRNPH3 MPP7 RHOJ PLCB4 FAT4 PTPN14 IFI16 IFNGR1 CFLAR SLCO2A1 TAF15 LAMA4 VEGFC SCARB1 EHD4 SYF2 CREB5 KANSL1L PSMB8 ANP32B MGAT5 AIF1L PPFIBP1 PML CD9 CD36 COLEC12 TRIR CFH BMP6 ARL4A PAM CADM2 LNX1 JUNB KDR NDUFB4 ZBTB46 MYC RASA1 ATP11C MAT2A AQP1 LPL NOP58 SH3BGRL3 SAV1 MAP2 PDCD6IP CD47 ATP9B ANO2 ATP2B4 NBAS SMAD6 GBE1 NUFIP2 EXOC6 PLSCR4 TAGLN2 SMC3 TOP1 WSB1 CYP1B1 INPP1 CANX ELF2 AFAP1 GATAD2B LMNA XRN1 DDX17 UGCG DLG1 CD93 VTI1A NTRK2 HIF1A PGK1 PDE1A SEMA6A CHD4 HSPB1 ITGB1 DNM3 WDR70 NPDC1 FAM177A1 NLRP1 VAV3 PCSK5 MMRN1 SHROOM4 CLU RGCC TNFRSF10D NOTCH4 FBLN2 MRC1 STX12 MCC ETS2 GABARAPL1 ACTR10 RAB2A PKN3 VAMP5 ITM2B DENND2A IFITM2 DCN PODXL MYO1D TSPO WDPCP RAB3GAP1 SH3RF2 NAV1 ADIRF ID2 PLEKHA7 HLA-A RPGR UBR5 DSG2 PTPRE PACSIN2 MLPH SELENOM CHST15 WWTR1 MYRIP FARS2 SEC61B ATP8A1 EIF5B LIMA1 CAVIN1 CPSF6 NAP1L1 CD109 MT1E SLC38A2 PHLDB2 ALPL IRF1 CALM1 NUMB SRGAP1 ETV6 PNRC1 GLIS3 NOP10 OSMR MAGI2 KBTBD2 ANXA1 EIF2S2 KLF7 AKT3 SLC44A1 BRI3 LTBP1 LPCAT4 CAV1 PIK3C2B NDUFA12 NDUFS5 OPHN1 RAC1 RABGAP1 ACTG1 AGFG1 TNKS NCOA2 HIPK3 LYVE1 TFPI MGST3 ARID5B FGD4 SAMHD1 IFITM1 YES1 SARAF KAT6A TPST2 AFAP1L1 CEP68 BZW1 BACE2 PPDPF EIF3A XAF1 GJA1 FAF1 LITAF CCDC80 SULF2 SOS2 AUTS2 EPB41L2 SKIL ADAM15 RABGAP1L TUBB6 PHACTR4 ZC3H15 TMCC1 SH3BGRL2 ANKRD17 RALGAPA1 CALCRL NR2F2 ERC1 SMC5 SYNPO TSPAN13 ANO6 KLHL5 APOD RYR3 CHCHD2 ELMO1 HIF3A ZNF407 GSN B2M NSUN6 EXOC4 SPAG9 MET SULF1 NAV2 GMDS LRMDA LDLRAD4 FERMT2 COL4A1 CFL1 PITPNB RBMS3 GOLGA4 SMCHD1 FBXL7 TXNIP DYM ARHGEF7 CA4 GHR TNFAIP3 BTNL9 ESAM ELN AFF4 NFE2L2 CCNI THSD4 NR4A1 SOX18 WDR43 ZNF521 CNOT6L IFNAR2 LRRC1 GNAQ ATXN2 NRP1 ANXA4 ABLIM3 FLT1 PPP6R3 PTBP2 ST13 PRCP RAB1A CNOT2 SLC4A7 ACTR2 HSPA8 LRRC32 NT5C2 STK32B ERICH1 YPEL2 FOXP1 DDX21 KIDINS220 CD320 DOCK11 PPP1R9A LEPROT PTPRB COBLL1 CLIC2 PCNX1 ABI3BP GPM6A SWAP70 CHIC2 MPDZ TNFRSF10B PGM5 ULK4 HMCN1 LAMB1 ITGA9 HPCAL1 DHRS3 TNFRSF1B REEP3 SYNE2 MAST4 VIM HSPD1 SLC6A6 CTTNBP2NL PJA2 PLLP INSR RELN PIK3R3 MT1M CAMK2D GPBP1L1 SESTD1 EIF3G CDKN1C RFTN1 LRRFIP2 MSN TMBIM6 SELP ITGA6 ENOSF1 NPC2 DOC2B BHLHE40 RB1CC1 MBNL1 UBR3 HSPE1 ITFG1 ARHGAP17 NES TUSC3 MAML2 SDCCAG8 MAP1LC3B PPP1R12A TACR1 SMAD1 GNAI1 PECAM1 MCAM AGAP1 HDAC9 LRRFIP1 SNCG NOSTRIN CMTM8 BNIP2 COX6B1 CLIC4 RBPJ ADAMTS6 GNAS PPP3CC HLA-DPA1 LAMB2 PRKX RNF213 FGD5 MAP3K2 NHSL2 TUBB4B PROX1 CD59 HEG1 LMAN1 DPH6 ARID1B PHF20 EXOC6B CCT4 KLHL4 DICER1 MAP4K5 PLSCR1 IFNAR1 RBMS1 PTMS CALM2 FILIP1L FAM171A1 L3MBTL4 PFN1 CHRM3 CCDC47 SOX5 ARFGEF1 NKAIN2 CPXM2 LIMS1 KIF1B BMPR2 ARHGAP26 ANKRD29 ITGB4 SBF2 ITGAV GRN GRK5 MICAL3 IL1R1 GNB1 IFI27 CHN2 PRRC2C PHF14 EIF2AK2 UGP2 PLPP1 ACER3 TCF4 PCM1 CALCOCO2 EPHA4 SETD2 CEP85L FYN LHX6 ITPKC BOD1L1 TCEAL9 HMBOX1 JAG2 MGAT1 QKI CASP4 CCL21 TRAK1 DOCK5 DIAPH1 ADD3 ITSN1 TMA7 ITPR2 CFD ARHGAP29 MIDN GPX1 RAN CSGALNACT1 SOX17 ENY2 ID1 RSRC1 ATXN3 WDFY3 NKTR CFAP36 TC2N RNF38 MAGI1 TRIO NDFIP1 PTK2 GOLGB1 FILIP1 THBD PITPNC1 ZFPM2 FBXO34 PRKCH PBX1 S100A10 GJA5 KALRN NR3C1 ZBTB7A HIBCH NEBL SH3GLB1 ANKRD10 RAI14 COL15A1 LIMCH1 BCAP31 BRAF MXD4 CDK13 SH3RF1 FRMD3 ANXA2 ITSN2 ZBTB20 UBC LAMA5 VCAN CPD PPP1R2 PDGFD UTRN UQCRB ABLIM1 GNG11 ITPKB ITGA1 CORO1C ADAMTS9 PPM1D IGFBP7 DNAJC8 TSHZ2 ARID4B KMT2E USP53 REV3L UNC5B FOSL2 PKHD1L1 GPX3 IL6 PDS5B IL33 BTG1 CNN3 STRN3 ARPC2 UBE2D3 MYO10 PUM2 AKAP13 OSBPL9 TOMM7 PLD1 SHOC2 RUNDC3B CAT ARHGAP31 CDK14 CDK17 UBE3C GPIHBP1 GUK1 CD81 SERBP1 MLLT3 DNAJC1 SON TIMP1 ANXA7 TPM4 CMPK1 CRTC3 U2SURP CSDE1 ROBO4 SUMO2 AGO3 IER5 PRKCE MAP3K5 PIK3C2A DEK SLCO4A1 HLA-B PLS3 EEF2 BCAS3 SPECC1 S100A13 FLRT2 SIPA1L2 AMD1 SEC14L1 ATAD2B MSRB3 YAP1 EIF1 ZFP36 VSIR B4GALT5 CPNE8 KDM6A ATP1B3 RICTOR NAP1L4 SDCBP RBX1 FARP1 MAP4K3 UBB BCAM ID3 SERPINB1 DUSP23 SSB FTO ENG TLE1 IGFBP3 SMURF2 VPS13A UPF3A MYLIP HLA-DRB1 LGALS3 ICAM1 ATP2B1 PHF20L1 POLK PABPC1 PTPRG FNBP1L CDC37 RALGAPA2 HERC1 PIEZO2 LIFR NAMPT EXT1 SMAP1 FMNL2 CSNK1G3 DACH1 HIPK2 MCTP1 RAPGEF2 TJP1 TBC1D5 FOS PPP1CB NRN1 IGF1R EGFR NOD1 THSD7A RNF19A ZBTB16 MAP4 PPP4R3B LRP1 GOLPH3 MGP NAALADL2 AP2B1 ADGRG6 PLCXD3 MICAL2 SERTAD1 DAPK1 LARP4B MAP4K4 GPATCH8 FRMD4B MECOM G3BP1 TBC1D1 PDLIM1 PPP1R16B EGFL7 UPP1 CALD1 OSBPL8 MT1X LRBA SPTAN1 HERPUD1 SSBP2 CBX3 CADPS2 RSRC2 TOX SCFD1 ZFP36L1 FAU CDK19 ZCCHC7 SPRY1 WDR33 CD63 CAMK1D BTG2 DAAM1 BAZ1A TGFBR2 NXN SOS1 ANKIB1 ABCC4 ELK3 SBDS HNRNPA1 RNF144B IER3 PREX1 ABCB1 WWC2 ATP11A ROCK2 FLI1 FABP4 BRD2 SEMA3D SHANK3 PELI1 RERE MYO6 NPEPPS PLXNA2 NPM1 FNBP1 GAB2 PLCE1 PDE4B RNASE1 CALR GLG1 CPM POLR2L TIMP3 UBA52 BST2 USP54 TMEM47 ADCY4 MAN1A1 SAT1 PDLIM5 CD34 RBM25 ELF1 ADD1 MYL12A BCLAF1 HNRNPU SLK TPM1 TTC17 TXN MON2 ZMYM2 EIF3M FAM107A KIF13B CDH13 RAB11A STOX2 KLF3 TNRC6A BNC2 IFITM3 ARPC1B FAM135A RRAS EPHX1 NAA38 PLCB1 PRAG1 RAPGEF4 HLA-DPB1 NPAS3 HECW2 SERINC5 SNTG2 EGR1 SHE PDGFB NFKBIZ TTC19 FUT8 SCMH1 TM9SF2 MDFIC SEC31A PPP1R15A PRKAG2 NFAT5 GSE1 EIF4B FNBP4 NHSL1 TLN2 PLVAP SAMD4A PMP22 KTN1 TSPAN14 HIVEP1 SMAD2 PCCA EPS8 TMEM87A CRYBG3 HNRNPF MEF2C MYO9A MBD5 SEMA3G FKBP9 RSL1D1 BPTF CD58 DIS3 KHDRBS1 FOXO1 PTEN PARD3B RB1 FOXJ3 RAPGEF1 ACTB CD55 LDHA DLGAP2 RASGRF2 TUBB PELI2 SENP7 NBEA RELL1 ASAP1 NR3C2 ZNF704 SREK1 CHSY1 SKP1 S100A6 SYNE1 SRSF4 SEC11A SOCS3 ROCK1 NOS1AP C1orf21 EFNB2 TAOK1 S100A11 ZDHHC17 SEC62 CHD1 SLITRK5 USP34 GALNT15 SPARC SPTLC2 ADAM10 FGF21 DIP2C SRP14 NRP2 CREBRF PAN3 PARD3 SPTBN1 CTNNB1 APPBP2 FBXO11 CEBPD ENSA CCT6A ZC3H13 CLDN5 SSR4 PCNP FNDC3A PDZD2 HSPA9 PRDX1 CCT3 COX4I1 PLPP3 CFI SELE EVA1C DDX18 AKAP9 TPO HINT1 NOP53 ZMYND11 SNTB2 FLT4 EEF1D LYST SGK1 SEMA3A LHFPL6 MCF2L EPB41L3 PDE4D BMX HSP90AA1 GADD45A SELENOW YWHAG KLF2 SRSF3 TCF7L2 HSPH1 JAM2 TSPAN7 EDF1 CCL14 FKBP5 CLIP1 ATF3 GADD45B IFI44L SERPINB6 SOD1 TLL1 TSC22D2 HIP1 FNDC3B RORA PTTG1IP FCGRT ARFGEF2 LAMP1 BAG3 SERF2 MYO1E SET CDKAL1 DST HERC4 CDC27 FBXL17 RALGDS COL4A2 STAG1 RABEP1 HLA-E EHBP1 SIK2 ARHGEF3 SRSF11 MCL1 SF1 PXN ZNF148 SRPK2 FLNB RAD51B CCDC69 APP DLC1 STARD13 UBE3A GNB4 NNMT KLF9 MYOF ODF2L TMEM219 CDH5 APOL3 ARHGAP21 POMP CYTH3 SCAPER RAMP2 SVIL EFEMP1 GLUD1 ENAH RAB13 ATOH8 NCOA3 IER2 AFDN RHOU ZFAND5 EIF1AX EPAS1 AHCTF1 GAS6 HLA-C PSME1 MGLL ICAM2 AP3B1 SMG1 PLXDC2 DMD ACTN4 RAP1B PTPRM CAPZA2 SELENOP TCP1 DDX46 PPIA TCF7L1 HLA-DMA ZBTB38 CDC42 DYNLL1 RASGRP3 EBF1 STK24 MIB1 CDC42BPA FKBP1A SYNJ2 ZNF644 NSMCE2 ABL2 NFIA CEBPZ IL6ST GULP1 ANXA3 TNFSF10 SMAD3 SUGT1 ERG SNU13 UGGT2 NCKAP1 COMMD6 HNRNPC SNED1 GALNT18 PSMB9 STOM AHI1 SMARCA2 NFKB1 F8 PIAS1 PAFAH1B1 CNKSR3 COXFA4 PCF11 TCF12 MEOX2 JCAD HSP90AB1 TANC2 AAK1 CDR2 TEAD1 SORBS1 TSPAN5 ENO1 ENTPD1 FN1

Column: 43587_2026_1247_MOESM4_ESM.xlsx-Markers_per_vascbed_all_tissues-Unnamed_25
Genes (916): RBMS1 RHOC SF3B1 KCNT2 KANK1 ACTB RND3 UBB ZFAND3 MFSD2A SEC61B SLC26A2 BMP6 FHIT SHROOM4 HLA-A DNAJB1 PON2 GNG11 NCKAP1 PSMB9 NDUFC1 CYB5A EIF4A2 ZSWIM6 COXFA4 DDIT4 EIF2AK2 SUMO2 ECE1 ARL4A EIF4A1 PER1 PLCB1 ITM2A SLC2A1 NUCB2 VEGFC STOX2 IER5L XPR1 CCDC85B RNF144B ZFAND5 CLEC14A TCP1 CPD TSHZ2 TFRC SRRM2 CSRP2 GNAI2 GABARAPL1 TEK PDZD2 ID3 IFITM2 MYL12A IER2 SMG1 GPCPD1 ELOB NDUFB10 YWHAB DUT GFOD1 SFMBT2 EIF3K SEC11A S100A13 IFRD1 BTG1 UBA52 NPIPB5 GINM1 UTRN ANKRD17 SRSF3 JAK2 GMDS C12orf57 AP1S2 UBXN1 PDLIM1 TUBA1A APP SQSTM1 SLC16A1 HSP90AB1 RAD21 ATP11A ATOX1 UQCRB SLC25A3 CNTNAP3B RAPGEF5 EID1 DNM3 DDAH2 TGOLN2 SYNE2 ASAP1 COX6A1 HSPA1A HNRNPA1 GNB4 CD59 LAMA2 NAV2 CP DNAJA1 LIMCH1 LAMA3 YBX1 STAU2 SRRM1 B2M GALNT18 NDUFB4 GIMAP4 EIF3F MAN1A2 GBP4 MYCT1 PELI1 PLAT EGFR FMNL2 POLR2L RNASE11 RFX3 SSR4 IFNGR1 NDRG1 RABGAP1L RSRC2 RAMP3 MYOF LRRC1 CD34 GSTP1 PPIA PDXK LGALS1 AHNAK TLE4 GUK1 EXOC4 MAFF COX7C CLEC2B MGLL ITSN1 CHSY1 JUN MAP3K8 ANKRD37 SEC61G SPIDR TMEM123 PCBP1 LAMP1 RAB7A RNASE1 SLC7A5 SKP1 RHOB DDX3X TAGLN2 SSR2 DNAJB6 CA4 PLA2G4A PPP2R2A ACTN4 ADIRF NOP10 RBMS3 APLP2 DAZAP2 ENY2 ZFP36 EXOC6B SLC2A11 BZW1 PHF21A LDB2 CD63 HSP90AA1 FAM89A TLN1 ARRDC2 TPI1 TRPM6 SRSF7 RAD23A OST4 PARD3B GPHN TMEM50A S100A16 VSIR FCGRT IL6ST COX17 ADIPOR2 MYL6 PRDX5 ARPC3 BSG ICAM2 DST LDLRAD3 BCAM MT1E AP2M1 FSCN1 TTC28 MTUS1 IFI6 MYL12B SSBP2 TM4SF18 PRMT2 ITIH5 EIF5B ITGAV DRAP1 GIMAP7 MRPL33 MAST4 RORA DYNLL1 LAMTOR4 RIMS2 FBXL7 NR4A1 HLA-F BHLHE40 FOXC1 PSME1 IL6R CAPN2 RAD51B IER3 OSMR ATP6V1F LRRFIP1 SERBP1 PIAS2 DAD1 HSPH1 SYNE1 SCP2 PPP2R5C TOMM20 TOMM7 LPAR6 PXN EMCN EMP2 HSPD1 EDN1 RALGAPA1 CLIC4 RHEB SMARCA2 VWF HSPA8 RAMP2 CSTB C1orf54 FKBP2 IFI44L CHMP2A PTTG1IP ANO2 SWAP70 EFNB2 UBE2K CLTB SLCO2B1 IFI27 SERP1 IGFBP7 CST3 SERTAD1 FCHSD2 PHACTR1 GPX4 CHMP3 YWHAE UBE2B MCTP1 JUNB ALPL PAM PLXNA2 SLC30A1 SLC38A5 ZFP36L2 ARF1 MX1 HRCT1 CDC42 MED13L ARID5B ANXA1 LSR HNRNPA2B1 EGR1 FOSL2 AKAP12 ANP32B PSAP THSD4 CALCRL RGCC EIF1B CDH2 RBX1 ANKRD28 SLCO1A2 FOXO1 CYB5R3 KRT10 XAF1 COX6B1 SOX5 HIVEP1 PDZRN3 DNAJC8 AIF1L MECOM DDX5 NUAK1 CALM2 PRDX6 IFI16 HOPX EIF4G2 C11orf58 HSD17B12 SNX6 TRIO STK3 CSDE1 RAC1 DEGS2 ADAMTS9 IFIT1 CCNY PPP1CB PGM5 TCF4 MAP1LC3B EPS8 COX7A2L EVA1C SPCS2 MAGI2 ATP13A3 ARHGEF28 INTS6 MYO9A TSC22D3 GNB2 SVIL BACE2 FUT8 SNU13 RAB11A NPDC1 CFH AKAP1 CTSZ SUMO1 DUSP6 SARAF IL32 CIRBP GAPDH CD320 EIF5 LAP3 ZEB1 CAV1 KIF5B RAPGEF1 LY6E NEK7 ETS1 UACA LMAN1 SLC2A3 RALGAPA2 EIF1AX ELOVL7 HES1 ARPC2 PAPSS2 FNDC3B DUSP11 SLC3A2 TRMT112 FIS1 DSTN PPP3CA TMA7 ST6GALNAC3 TCF7L2 CNKSR3 HMGN2 BAG3 NDUFA1 VPS29 SPOCK3 SDCBP GADD45B ARL15 ADD1 GLIS3 TCN2 ST13 EIF2S2 SMAD9 CYSTM1 PREX2 CREM VPS13C DYNLRB1 SEMA6A RBPMS YWHAQ EIF3G TMEM87B PTMS CSGALNACT1 NPM1 GADD45GIP1 TIE1 SNED1 MGST2 MAGI3 PERP SON SMAD1 ID1 SRGN ARPC1B SF3B6 APBB2 TAF7 ADAMTS1 NUCLEOLIN RBM8A SRSF10 POMP GPBP1 ATF4 CLDN5 SSB LGALS3 BNC2 SORBS1 PPP1R14A GADD45G PDK4 SH3BGRL3 SDK1 ABCA1 PDLIM5 NME3 RUNX1T1 PTPRK TXN CYTH1 ESAM EIF1 ANXA2 PTPRM CDK17 MBNL1 PPP1R10 CLTA MEF2A NDUFS6 FOSB CADPS2 YWHAH ITFG1 FLI1 CMTM8 NAMPT TSPAN4 HNRNPH1 BTF3 SNX3 PRELID1 SRSF2 SUGT1 TCF25 PLLP ATP6V1G1 HSBP1 ADM VPS28 DCLK1 CLIC1 SLC1A1 TMEM59 ARL6IP5 CD151 HSPE1 LMO2 VMP1 CGNL1 ENTPD1 MTSS1 ABCG2 CACNA1C MORF4L2 PPA1 STRAP TCEAL4 TACC1 HIP1 MCC ETV6 ATXN1 NOVA1 PDIA3 APH1A DDX24 TUBA1B CAPNS1 DNAJB4 EPAS1 SAP18 MTCH1 RAB13 IMMP2L KLF6 PPP2CB COX5B PUM1 TMEM88 HSPA5 ETS2 PPFIBP1 PARP14 HSD17B4 NOSTRIN JARID2 RBM39 TMEM14C HNRNPK CCDC85A PPIB ARPC5 AP3S1 SERPINH1 PFN1 LRBA PFDN5 NDUFV2 ESYT2 ZKSCAN1 CYYR1 SERINC3 SLC12A2 CAV2 SRP9 LPP GNAS CBLB LYST EEF2 RUNDC3B CEBPD SRSF5 TNS1 TMTC1 ARHGEF3 SNTG2 IER5 TMSB10 HSPB1 PDE4D SOX18 ITSN2 HSP90B1 PRELID2 ACTN1 VIM ITM2B PGK1 COBLL1 EDF1 ARL6IP4 PSMB8 CAMK2D PSMB3 RAPGEF4 ITGA1 AURKAIP1 SERINC1 CALR JUND GNG5 SLC19A3 HMGB1 ARRDC3 PIK3C2A SRP14 ERH ERC1 REEP3 BASP1 ATP6AP2 CMPK1 FAM107A PNN ELL2 KCTD8 PSMB1 GABARAPL2 ADGRL2 TM4SF1 HIPK3 SET CDC42BPA NUCKS1 HNRNPU RFTN1 EEF1B2 CCSER1 KLF4 NDUFS5 IL4R TMBIM6 DDX18 SCARB1 FLT1 NET1 ACVRL1 MRPL14 AHCYL2 MAGED2 DICER1 IFT25 SORT1 ISG15 MRPL20 UQCRH CFL1 BTNL9 PURA TSC22D1 ELMO1 STAG1 PLPP1 CPNE8 ANXA5 CD81 CHD9 ADGRF5 CALM1 ADAMTS6 KLF2 ABHD17A FOS TJP1 SLC25A5 COX7A2 MT1F S100A11 SERINC5 SASH1 ATP1A1 HSPA1B JAM2 MT1M MCL1 IL1R1 COX6C MMRN2 CLK1 PMAIP1 ARLN RNF145 TMEM258 GSN RRAS NR3C2 TMEM132C SEC62 UQCRQ PITPNC1 ITGB1 CDC37 ADGRG6 CDH11 AKAP13 SYPL1 SLC7A1 TMED9 MSN RACK1 PARK7 SRPK2 FOXN3 PTPRG ZNHIT1 TPST2 SAT1 AAK1 RBM3 ZNF366 NFKBIA RAN PPDPF HERPUD1 LDHA FAU PTK2 NDUFB2 MCF2L UBC DNAJC15 CD9 SPARCL1 MGAT5 TMTC2 VWA1 CNN3 BCAP31 TPD52L1 NCOA1 PRMT1 SUB1 PNRC2 HLA-B TPR SLC39A8 LEPR PNRC1 SRSF9 RABAC1 UBL5 ATP6V0E1 CHCHD2 SPARC INSR SLC22A23 CCNI UBR5 EXOC6 MAGI1 EPB41L4A CHST12 ESD COX4I1 ANGPT2 IFITM3 SIPA1L1 VDAC2 PINK1 MT1X CCT3 SMAD6 NES HLA-E UFM1 FLNB CNBP GPR85 BEX3 NDUFB7 NLK VAMP3 LAMTOR5 REV3L BRI3 TBX3 CXCL12 NUDC HINT1 HMGN1 ADGRL3 NFIB C1GALT1 SBDS TMCC3 CDKN1A ABCC4 BRD2 NDUFA8 CAP1 PRDX1 MYO10 BMPR2 PSMB6 APOLD1 TOP1 VAMP5 MZT2B RBP1 ARHGAP26 PPP1R15A COX7A1 VGLL4 MYCBP2 PLCB4 ISCU CRIM1 MYO1E WWP1 PSMA7 BRK1 AFF3 DACH1 PEBP1 SOD1 NFIA ROBO4 TMEM204 ACAT1 PELI2 EGLN1 GRB10 CTTNBP2NL SPOCK2 SORBS2 FKBP5 THSD7A ZFP36L1 CALD1 TNFSF10 CSRNP1 BOD1L1 NRP2 EIF4B CACYBP HLF CCNL1 NDUFA12 UQCR10 ST6GAL1 STOM EPSTI1 ACTG1 HNRNPF SNX31 BTG2 DYNC1I2 TUBB4B EIF3E TPM3 CHMP5 COX7B SOCS3 COMT MYH9 CMIP PDE10A NAA38 MTPN TPM4 HLA-DRB1 SETBP1 SRI SSR3 C19orf53 LAPTM4A RASGRF2 MRFAP1 INPP5D CCSER2 EIF4H TRA2B FOXP1 SSBP1 SLC39A10 SCCPDH PRKCH NDUFB11 MORF4L1 PLCG2 LMCD1 SLCO4A1 BST2 SERF2 NRP1 PTGES3 PTMA MGST3 S100A10 CAPZA2 NACA CLU CHORDC1 CRIP2 SCAND1 DUSP1 TIMP3 EEF1D EBF1 SNRPB HLA-C PPP1R12A SPCS1 PKP4 TGFBR2 FBXO34 COMMD6

Column: 43587_2026_1247_MOESM4_ESM.xlsx-Markers_per_vascbed_all_tissues-Unnamed_41
Genes (1569): SRM DGKD PARK7 GIMAP4 CD164 FNBP4 VWA1 SNCA RAP1B SYNCRIP ZNF593 LGALS3 ETS1 FLT1 CAPN2 RBM7 ARL5B ATP5F1E CNBP CAVIN1 AURKAIP1 SFT2D1 HSPA5 CTSB GNL3 SEC11A ARID5A YWHAB MSN DAD1 MAST4 LRRFIP2 SLC39A14 RAMP2 MCAM IST1 AKAP1 EIF1 ARF5 MEDAG UPP1 SYNE1 CTTN MGAT4B RGS16 RHOC RBM3 CTNNB1 CTSS RASSF2 TM4SF1 NME2 MYO10 PICALM LPCAT2 ITM2B NUTF2 CREB5 SASH1 COPB1 RRAGA ZFP91 CEBPD REL TMBIM6 PELI1 FOXC1 ARL1 CALU UBE2J1 RBM8A ARPC4 EIF4G1 MTDH PPP1R2 SCAND1 ACBD3 RAB21 DUSP5 RAB5C TMEM165 TOMM5 LSM6 GPBP1 ADRM1 RBMS1 TPM4 WASL LMCD1 ZFAND6 AKAP12 RASSF8 EIF3L ARPC2 IRAK2 COLGALT1 PALMD ADGRG1 PPP1CA TSPAN4 CCT5 SNX9 ATP6V1F MSMO1 ITGB1 DDX17 UBE2L3 PPP4R2 IFITM1 JARID2 CALM1 NRN1 RBM17 TBC1D1 TSC22D1 RAPH1 MT1A LAMTOR4 UBC IL3RA CCT3 PMAIP1 HNRNPH3 CALR CDC42EP3 TIAL1 TIPARP HLA-C MECOM PLSCR1 PLSCR4 MARCKSL1 PIK3R3 ANXA5 LMO2 RAI14 KRTCAP2 PTPRB RRBP1 EGFL7 CTSZ SUGT1 MIDN RABGAP1 PFKFB3 DNAJA2 PDK4 NFKBIZ NUAK1 CD99 TRIB1 FNIP2 EMP2 PAFAH1B1 MTHFD2 RGCC CFAP36 FOXO1 PDCD10 TBL1XR1 ID3 IFITM2 BSG PPP3CA UTRN SEC14L1 PSMD13 EMC3 NANS GALNT15 PTPN14 MYCT1 CYLD HLA-DPA1 JDP2 MAP3K8 CXCL11 SLC1A5 EMC6 CAPZA1 GLS LRRC8A LDHB RAP2A LRRC59 BIRC2 MYO1B HLA-DPB1 TMEM259 PLVAP PCSK5 DYNC1LI2 CALD1 TSPAN15 PERP IGFBP3 EIF4EBP1 CXCL12 COPA DDX24 TSC22D2 AFF4 MAML2 MPZL1 DCTN2 PPP4C PECAM1 RNF144B PDPN RNF19A SELENOF MRPL14 MYCBP2 TM2D3 GABARAPL2 DUSP8 TFPI BRI3 EIF5B ISG20 LDLR CALCRL PSMC3 WWTR1 LITAF KLHL21 FGF2 SSR3 NEDD9 KLF10 JUND PSMG2 PSMA2 NBDY SAV1 GADD45B TMED5 TRIM56 NPDC1 RAD23A SOX7 SSH1 HP1BP3 KRT10 B3GNT7 LTC4S TMEM50A SLC39A11 SRSF7 MAN2A1 NPEPPS CNST MAP1LC3A PPP2R1A IFI6 OTUD4 NAV2 SDF4 SLC7A1 ATP5MC3 ANGPT2 CBLB PCDH1 ICAM1 PPP2CB ROCK1 VIM BZW1 CTHRC1 FADS3 RBBP4 CD46 GNB2 ATP5MC2 BMPR2 PDGFB TCEAL9 PRDX5 VPS13C RNF10 TNFRSF1A RERE PLEKHB2 UBE2D2 IFNAR1 SRRM2 SELENOH COX8A DNAJB4 ELF1 GUK1 CHIC2 CAMK2D MRPL20 PRNP SNRPD1 UBE2Z IGFBP4 CSNK1D CREBRF PPM1G LAMP2 TACC1 DNAJB12 MMRN1 FUNDC2 ATOX1 TNFAIP3 BCL2L11 NDUFV2 NARF P4HB VDAC1 SLC25A5 ARHGAP31 CAV2 RND3 SYPL1 SRP9 ANKRD12 PLEKHM2 FBLN2 VMP1 PGK1 NFKB1 SLC16A3 SRP72 STC1 RNH1 EIF4E PLIN2 DAB2 SERTAD1 SPCS3 NDUFB11 COX17 CANX TIMP3 HTRA2 GSDMD ACTN1 HES1 PPFIBP1 PFKP PDXK DENND5A HMGA1 ACTR3 FOSB RALGAPA2 KDELR2 KCMF1 COL15A1 ASPH MYO1C UBE2B RABAC1 SOX4 GNAI2 RPN2 ETS2 UBB SLC39A1 ZFP36L2 HBEGF SLC7A11 HEY1 HLA-F NKTR COL4A2 CHMP1B ASAP1 NDUFC2 WTAP MAFF B4GALT1 SUZ12 SLC43A3 EIF6 SAT1 CNN3 JAM2 DYNC1H1 CAP1 ID1 DYNLRB1 PSMD2 PDLIM5 FGF21 GPX4 SRI MRFAP1 GSTK1 GNG12 ANXA3 PHC2 MPG SPARC SAMD4B STOM ARL8A MGST3 CLK1 NEDD8 NEURL1B COL6A2 LAPTM4A LACTB NINJ1 ATP5F1C VASP TSSC4 PRKAR1A TAGLN BRK1 TUBA1A PFDN5 SEMA3G UFD1 HSP90B1 EIF4E2 MT1X LRRC32 EFHD2 PSMB9 FCGRT BAG3 CD200 TRAPPC5 PODXL AP2S1 NQO1 IGF2R CD81 CFL1 CGGBP1 MRPS21 PHF1 FAM43A PRRC2C RTRAF HLA-DRA GJA1 UBE2V1 SRSF5 GRN PITPNC1 PROX1 KLC1 PPP1CB CSNK1E ATP5F1D PPARG SERPINH1 PREX2 LEPROT PSMA4 ANAPC11 NFKBIB ADAMTS1 RAB8B TCIM RHOA MEF2A CFL2 TMED9 APOD DST BOD1 PGAM1 C11orf91 LYVE1 TMED2 TIMP2 ABCG1 PCMT1 GNG5 CEBPZ PPIB PSMD8 BCAP29 TM4SF18 LRRFIP1 ADAMTS4 CDC50A TNFRSF10B RHOJ PTPRM FOS LUC7L PET100 PRELID1 PSMD7 RNMT DNTTIP2 ITGA5 ACKR3 RSF1 JAG1 GALNT18 BLOC1S6 EDN1 NRP1 RAB13 TNFSF10 CSNK2A1 DHRS3 ATP6V1B2 POMP EFNB2 CD63 COX5B NUCLEOLIN CRIM1 ARPC3 ATP5MG ITPRIP NR2F1 ARHGAP5 RASIP1 AFDN TNFAIP1 SPARCL1 TNFAIP8 SIRPA HK1 SUSD6 SELENOS MGLL PSMB1 TGFB1 CHCHD3 SELENOW AK6 YPEL5 CRIP2 CFLAR LMAN1 UBE2H SVIL LIFR TUBA1C SPRY4 COMMD6 HEBP2 FGFR1 LAPTM5 HLA-DRB1 CEBPB TMEM170A LAMTOR1 ILF2 CCDC50 SLCO4A1 EIF3J SQOR CYC1 TCP1 RIT1 SLC38A2 CSTB SSR4 CAVIN2 GCLM CDC42EP2 NR4A1 REEP3 SAP18 LAMA4 SEC23A CXCL2 MYL9 TAF10 ACKR1 LSM7 LAP3 TSPO COPZ1 ELL2 DNAJB11 RAPGEF5 EID1 RGS3 CLDN5 NCOR1 ELK3 ENPP2 MAP1B UVRAG ATF3 ATP6V0C DIAPH1 FILIP1L TAP1 TMEM255B AFAP1L1 TCF7L2 CLTA TNFRSF14 IER5 DAPK3 POLR2L SEC31A MGP WASF2 ARPC1A MAP4 HSD17B11 SHC1 GIMAP1 HMGB2 SPRY1 ACADVL GRAMD1A UBE2N RBM4 UQCRQ KDELR1 BNIP3 GNG11 PARP14 PKHD1L1 ARPC1B GPX3 MDM4 ITGAV ZEB1 RANBP1 MAPRE1 NOP53 S100A16 AHR ANXA7 VDAC2 FSTL1 OAZ1 SRGN TJP1 ADGRF5 EDNRB XBP1 S1PR1 SGK1 C12orf57 TSC22D3 FABP5 VKORC1 KCTD12 IGFBP7 GBP2 EIF2S2 TMEM167A RANBP2 AKAP13 CCDC82 RNPS1 CDV3 ADM KPNB1 TIFA ZNF644 CHD7 SH3BGRL3 IFI27 PKM BCL10 DDIT3 LRRC8C PDIA6 DOCK9 TMED10 TLN1 CST3 RCAN1 GABARAPL1 OGT ST13 ATP6V0D1 LGALS1 UBE2M UGP2 LAMC1 RHOG AHCTF1 RPGR PUF60 UBE2D1 SPHK1 PAK2 GDI1 IRF2 NTMT1 ARL15 YIF1A IFI44L KLF2 PAWR HIVEP2 COX7A2L NAV1 ID2 TXNRD1 MRPL41 MYH9 SSBP1 CD36 KLF7 NFE2L2 BIRC3 NNMT EIF2S1 NCOA7 ARLN RORA TXNL1 AKR1A1 RHOB TNPO1 TMEM70 TRIP10 PDIA3 NXN INSR HNRNPA0 RER1 UQCRB HSPA1B ANKLE2 CSRP2 ATP6V0E1 ARPP19 RHEB TUBB SP100 RABGGTB HSPH1 SCAMP2 SMC3 PITPNB CAMTA1 HECTD1 TNIP2 CDK2AP1 TRIO YPEL3 FOSL2 YBX3 BTG1 DUSP6 PTMS RASGRP3 NFKBIA CAPZA2 TAF1D FBXW5 COPS9 SLC4A7 MEF2C CMTM8 COX6C TXNDC17 IMP4 SSR2 NFAT5 PSMB5 NSA2 SRSF2 NAA38 CYSTM1 AMD1 GRPEL1 CNOT2 ETNK1 KLF3 PRSS23 ZBTB10 CAV1 CLEC2B CD9 EMC7 CYB5A GOLT1B TMCO1 TKT PPP1R14A TAPBP GPRC5A IRF7 ILK COX6A1 FNDC3B PSMA3 ARPC5L SAR1A CLDND1 C2CD4B EIF2S3 ITGA2 MBNL1 CCDC85B LMAN2 TRDMT1 CHCHD2 ATP5MF MYLK PNRC2 FERMT2 ATRX MBNL2 NAP1L1 BST2 SF3B6 OLFM1 DLL4 MTUS1 PHLDA1 MAFG COX5A RAB5IF SEC61A1 PSMD4 EHD4 CDC42 PLS3 MED21 TFG B2M CHURC1 EVA1B SESTD1 BCAM TSPAN14 ENO1 SNAI1 NFKB2 CD74 RRAGC IL32 TNFRSF12A CAPZB PSMB3 PSMA1 ACVRL1 WBP4 ASXL1 PABPC4 GNA13 RASSF1 NDUFA6 VPS28 PMP22 PPIA OSTC BAG6 CLIC2 HIF1A SH3GLB1 PNP RND1 RAB11A NFIB F2RL3 BMP2 EGR1 GADD45G CNKSR3 HES4 SURF4 SOS1 SNTB2 ATXN2L CD59 CCL14 CDC42EP5 DHRS7 AKR1C3 WBP2 ARID5B PDCD4 THRAP3 EIF3B CALM2 ZBTB21 BACE2 KLF6 TGIF1 ZNF638 CDC37 APLP2 ERO1A BHLHE40 SMIM12 THBD AKT3 MOSMO S100A13 CDH5 NSRP1 SRSF4 GAPDH FXR1 C11orf96 TOMM7 RNASEH2C DNAJB9 MGST2 SPPL2A ADAMTS9 PCNP RASD1 AGAP3 ARHGAP29 HSBP1 CD55 CIRBP GIMAP6 HMOX1 NHP2 TIPRL RSL1D1 FLNA STMN1 MMP14 ATF4 TYMP IFI16 RFLNB NRBP1 CYTH1 APOLD1 TBC1D9 VEGFC ARFGAP3 CCDC124 NDUFA11 CLEC14A MSANTD3 PSMA6 INSIG1 ANAPC16 THBS1 SLC25A6 GOLGA4 BCAP31 RAPGEF1 GABARAP DNAJB6 NCK1 VAMP5 TUBB1 UBE2I MAP1S S100A6 CMIP ABLIM3 NME3 NDUFC1 GYPC SCP2 CEBPG PDLIM7 PSME1 SLC25A31 PPP1CC PLCG2 SEMA3D BTG2 CDC42BPA ITSN2 TXN DEPP1 CPEB4 ATP1A1 MAX MANF SRSF9 CSF3 TRIM47 MYADM PSMA5 HNRNPR SRSF11 PDCD6 PNPLA8 STRAP GSTP1 SLC52A2 SPAG9 RELB ADIRF APRT PSMC1 MAT2A BCL6B TNFAIP2 IFITM3 KITLG ARL8B COL4A1 RNF114 FAM50A AP1S2 MTPN FKBP1A SPTAN1 DUSP1 FIS1 AKIRIN2 RPN1 SLFN5 SRSF3 KMT2A PPP1R15A VCAN DDIT4 ERP29 MIF HERPUD1 CA8 HNRNPD MXRA7 MT1E CARHSP1 TPM1 WDFY1 SLC2A3 EEF1D IRF2BP2 SOCS2 MGAT1 DDAH2 YWHAZ CD93 UBALD2 SHANK3 CYTH2 YWHAG AGO2 TUFM SIN3B OST4 BAG1 PABPC1 CHMP2B BID IER3 CALCOCO2 ABL2 NDRG1 UQCRFS1 TMSB10 S100A11 VPS29 IVNS1ABP NDUFA12 XRCC5 HSPG2 HSPA1A PDAP1 ZNF385D CYB5R3 SLC9B2 HIPK3 SERF2 PTTG1IP EPAS1 MRPL52 ANGPTL2 INTS6 PFN1 PSMA7 CREM UBQLN1 B3GNT2 DLC1 DDX21 TC2N YES1 ACTN4 FLOT1 COL18A1 LHFPL6 SCARB2 ARL6IP1 LPP SYNJ2 HSPD1 ISG15 FDPS VGLL4 SQSTM1 PCDH11X HSP90AA1 NPC2 GBE1 ZNRF1 CNIH1 ATP5ME TLE1 CLU TMEM204 SNRPA1 HSPA8 SYNPO TAF7 YWHAH IL6 MRPS6 KIF5B TMBIM4 YIPF3 PGF JUN EIF1B NDUFA1 PLK2 PHLDB2 CCL21 CNIH4 NAA50 FGFR1OP2 SNRPF PHLDA2 SOCS3 STX4 CAPNS1 FMNL2 YBX1 CSRNP1 CHMP2A NUPR1 TFPI2 FN1 A4GALT CCT6A MCTP1 HGS ZYX CKS2 SPART UBE3A GDI2 FEZ2 PTPN13 SELENOK GADD45GIP1 ACTB MSRB3 MYDGF EIF5A PPA1 GNAQ C1QBP SLC38A1 SMARCA2 KMT2E CORO1B NFIC NUCKS1 TRIR ADD3 UQCR11 BTG3 TANK AUP1 FLNB TSHZ2 FNIP1 PSMB7 C2CD2 ICAM2 IFNGR1 TCF4 CCNI BUB3 SKIL SLC75A1 G3BP1 WDR1 ARL6IP4 TBC1D15 TGFBR2 OSER1 TLE4 LAMP1 CNDP2 ABLIM1 NRIP1 TERF2IP RIMKLB PLLP HBP1 GNAS PDE4B TLNRD1 MYC ESAM GSTO1 ZC3H15 CDC42SE1 NECAP2 NUCB1 RTF2 COX7C SNRPB2 JMJD1C IFRD2 PTP4A2 SHOC2 AP2M1 NOTCH4 VCP FOSL1 ACP1 G0S2 CDH13 PDCD5 CYP1A1 CAMLG PAIP2 CCT7 NR2F2 ECE1 RBP7 BMX RAN PLEKHO1 PCBD1 GNB1 MAP2K2 NPM1 PSMC5 CCL2 LTBP4 DPP7 RELL1 IER3IP1 COPS8 AHNAK STK17A RBX1 ATP1B3 RAB7A CTTNBP2NL MRPL33 PPDPF ENG KDM6B LMNA CTNNA1 EFNB1 RALBP1 TRABD PIEZO1 PSAP ARL4A RAB10 MAFK SERPINE1 CISD1 STUB1 HSPB1 PEA15 WDR83OS REXO2 NR3C1 TMEM123 AKR1C1 EIF3I PML COTL1 LDHA MYO1E WDR13 PSMB6 SF3B2 SELENOM PDLIM4 SAR1B SET DYNLT3 IL1R1 KBTBD2 PDLIM1 ZNF267 GAS6 NFIA VSIR TRIOBP MAP1LC3B NDUFA13 DEGS1 DSTN CD83 FAM241A MTCH1 HINT1 CLIC1 LIMS1 SRP14 LENG8 FABP4 HEBP1 IFNGR2 KLF4 ECSCR ZBTB16 ATP6V0B RNF19B OPTN SPRY2 PTPRE MACF1 VCL RB1CC1 ZC3H12C SMAD3 HLA-B FAM107B SETD5 CHMP4B UBE2A NASP LSM2 FAM107A ELOVL5 RELA LTAP1 STOML2 TRIB3 SEC61G TAGLN2 PNISR HSPA9 SMAD2 MT1M RBPJ ATP5IF1 DAZAP1 PIM1 TOP1 ARPC5 ZFAND3 RNASEK SSNA1 TNFRSF4 YY1 RDX ELOB ADGRL4 PXDN GMFG CYYR1 PRDX4 ARRDC3 SWAP70 SOX18 MAZ REEP5 PDGFA NAA20 IL6ST HERC1 DNAJB1 EFEMP1 PTPN12 SMDT1 EVA1C NUDT4 CTSD EIF3M CDKN1A CHMP5 TNIP1 SH3BP5 ACTG1 GADD45A NMT1 JUNB LGMN HDLBP SPCS1 NRP2 CYP1B1 SNX3 CPNE8 CD2AP S100A10 FILIP1 RCN1 CLDN14 PLPP1 TALDO1 RASSF3 ZNF706 NFIL3 CLTC NDUFB8 DOCK6 TIMP1 SDCBP PSMD14 HDGF CLIC4 IFRD1 CRIP1 RAB32 PABPN1 FAM120A COXFA4 TRAM1 SNRPE VAPA CCDC47 SAMD4A CFDP1 IRF1 MXD4 PRDX3 NDUFB4 TPM3 SLC25A3 MLF2 ANKRD11 PNRC1 SARAF KTN1 JMJD6 CD151 TGOLN2 NOP10 SPCS2 FOXP1 UFM1 WSB1 SOX17 C1orf21 VAT1 GLUL TINAGL1 RBM6 ARGLU1 CTSL LRP10 COPE OCIAD1 PLPP3 PLEKHA1 USP47 LARP1 SAT2 PTPRK RNASE1 SPTBN1 SLC12A7 PSMD1 MZT2B IFT25 ACTR2 ARHGDIA SRP19 ZFP36 MED10 DCXR HLA-A ANXA2 GSN HSPA6 USP12 COX6B1 DPYSL2 PRELID3B XRCC6 RAB18 TGFB1I1 TXNIP CXCL1 NTAN1 TXNDC9 CX3CL1 ATP13A3 VDAC3 LRPAP1 UBE2R2 SNRPG ATP5PF PXDC1 ELOC WNK1 IQGAP1 SMAD1 IER2 KLF9 CHD2 TXNL4A MARCKS CXCL8 HSPE1 SBDS CLINT1 TUBB6 CFH RILPL2 PPP1R14B CITED4 CXCL3 COX7A1 KPNA4 MAF1 PIM3 PSMB4 ZFAND5 SELE FBL DRAP1 CCT8 PPP1R21 MCRIP1 BCAR3 CCNL1 PLEKHG1 SLC3A2 GRINA SMTN DYNLT1 TBCA PSMB2 CSNK2A2 STX12 TSPAN13 NDUFAB1 CYCS MAP2K3 TMEM208 STK38L MYL12A TFF3 SUMO2 PJA2 SQLE MSX1 ANXA1 TMEM147 ORMDL1 HM13 EMP1 SLC39A7 ANKRD28 EMCN RALA LYST UQCRH HNRNPF PKIG COPRS CELF1 PSME2 STAG2 MAP2K1 GNG10 MAP4K4 CD40 MAP7D1 MYL6 TRA2B BAX SEC61B TUBA1B HNRNPA1
